Paper: PMC5477299
Source: Rummagene, which extracts columns of genes from supplementary tables. Genes are given as human symbols even where the study used another organism, and not in the table's order.

Column: 13048_2017_336_MOESM1_ESM.docx-0-Gene_symbol
Caption: to performing target gene validation using dual luciferase assay, the potential genes targeted by miR-**1**  List of primers used for validation of the miR-130b target genes. (DOCX 15 kb)
Genes (5): DDX6 MARCHF2 MEOX2 AGO1 AGO4
